Paper: PMC11683597
Source: Rummagene, which extracts columns of genes from supplementary tables. Genes are given as human symbols even where the study used another organism, and not in the table's order.

Column: ao4c08277.nxml-Table_1-resin; ao4c08277.nxml-Table_2-resin; ao4c08277.nxml-Table_3-polymer; ao4c08277.nxml-Table_4-polymer; ao4c08277.nxml-Table_5-polymer
Genes (6): KRT1, KRT3, KRT4, KRT5, KRT7, KRT9
